Paper: PMC10885616
Gene lists read by software from the paper's tables and supplementary files (Rummagene). Names were converted to human gene symbols, whatever the organism studied; row order is not kept.

Column: mmc1.docx-1-Gene
Genes (5): BGLAP DMP1 DSPP GAPDH SPP1
